Paper: PMC8958959
Source: Rummagene, which extracts columns of genes from supplementary tables. Genes are given as human symbols even where the study used another organism, and not in the table's order.

Column: pore-28-1610030.nxml--Gene_ID
Caption: FABP3, GPER1, JAG2, SFTPA1, and XCR1 were selected by the Lasso-Cox model (Figures 3B,C; **Table 1**)  Multivariate Cox regression analysis of seven IRGs associated with overall survival of patients with ECSFTPA1FABP3CACYBPXCR1APLNJAG2GPER1
Genes (7): APLN, CACYBP, FABP3, GPER1, JAG2, SFTPA1, XCR1
